Paper: PMC9553900
Source: Rummagene, which extracts columns of genes from supplementary tables. Genes are given as human symbols even where the study used another organism, and not in the table's order.

Column: LSA-2022-01518.nxml--Gene_name
Caption: into one of four categories based on their gene expression behavior (Fig 5A and **Table 3**)  Top and bottom 10 antisense transcripts for UP200 and DOWN200 HNg-score gene sets, as identified based on their HNf-scoresRP1-261G23.7BHLHE40-AS1SBF2CATG00000004979.1SLC2A1-AS1CATG00000040757.1RAB11B-AS1RP11-259N19.1CATG00000025826.1CD3EAPSRFBP1SPSB2C7orf50CGGBP1DIABLOPPIL2PDHA1PGK1TPI1MAP2K1SPNS2RAB3APDZD7ZBTB25IDH3BMT-ND5APOA1BPH2AFXMT-TA
Genes (20): PGK1, MAP2K1, PPIL2, RAB3A, SPSB2, POLR1G, MT-ND5, ZBTB25, DIABLO, PDHA1, NAXE, SPNS2, IDH3B, CGGBP1, TPI1, SBF2, H2AX, CHLSN, SRFBP1, PDZD7
